Paper: PMC8992263
Gene lists read by software from the paper's tables and supplementary files (Rummagene). Names were converted to human gene symbols, whatever the organism studied; row order is not kept.

Column: ao2c00571.nxml--Unnamed_0
Caption: M1 macrophages or ErbB2 and GDF15 (in tumor cells). The primers are listed in **Table 1**  Primers Sequences for Quantitative Real-Time PCR (qRT-PCR)geneGAPDHCD80CD86TNF-αIL-6ErbB2GDF15CD163CD206
Genes (7): CD163, CD80, CD86, GAPDH, GDF15, IL6, MRC1
